Paper: PMC12586192
Source: Rummagene, which extracts columns of genes from supplementary tables. Genes are given as human symbols even where the study used another organism, and not in the table's order.

Column: 41593_2025_2049_MOESM3_ESM.xlsx-S1-Gene_Name
Genes (101): XK, CTBP2, PPP2R2A, CACNA2D2, L3MBTL1, FOCAD, GNPAT, LSM6, RIMS1, SIN3A, SYNGR1, EID1, PPP2R2B, DUS4L, SLC39A13, TCF25, ZFYVE16, TTLL1, DYRK1B, DPH5, APEX2, REPS1, UNC13C, HSPH1, BICC1, DEPDC5, TSPYL4, DHDDS, SENP6, BCL2, CAPZA2, IPCEF1, PPP2R3A, SIRT1, SRI, BABAM2, TULP4, KCNMB4, PPP4R3A, MIPOL1, CMTM6, PRDM1, MARK3, BAP1, COX7B, KANK4, GTF2F1, HLF, DLG5, SFRP2, GPR155, HNRNPDL, CYBB, SAT1, STK17A, SYN2, RPP30, PMS1, GNG8, THUMPD2, OSBPL5, SMIM13, EMILIN3, MMAB, ELP1, LRFN1, NEDD4L, CTTNBP2, SLC6A11, TPCN1, ZNF592, VWA1, BNIP3, CFAP97, SDC2, SLC24A4, MSRB2, DPM1, TXNDC17, ZNF511, DNAJB11, ZNF200, CEP15, RNASET2, PSMC2, CUL2, HEG1, METTL13, GPR173, KIF26B, GPR62, RAB8B, EML4, RPS6KA2, COX11, STAM, GPRC5A, ADD1, YARS2, GPBP1L1, DIABLO

Column: 41593_2025_2049_MOESM3_ESM.xlsx-S2-gene_name
Genes (838): ZNF667, CEP131, MYCBP2, SAMD5, SLC29A3, PPWD1, EEF1AKMT2, MAP2K6, MAST2, HOMER2, FBXO41, STRAP, PDS5A, PABPC1, ETS2, AGFG1, REPS1, ST6GALNAC5, EPB41L5, FIG4, SNU13, KLC3, GTF2B, RPS12, MARK3, SUMO3, NAP1L1, DNAJC15, MRPL58, PPP3CC, POLR3D, CHCHD5, EIF2B3, AGFG2, B4GALT4, URM1, ID4, PNPLA8, SH3BP2, PREP, SMC3, ESD, TCF25, WASHC5, SAMM50, EIF3E, APP, TDRKH, SMS, TSC22D2, TNIP1, SPICE1, POGLUT1, ZSCAN26, HMG20A, TM9SF3, PPP1CC, SLC52A2, POLR3B, UBE2B, C14orf132, PPIH, RNF114, SNRPB, SOCS2, DRG1, PCIF1, TENM3, TTBK1, EMC2, TEDC1, SEC62, BPTF, SPCS1, MBOAT2, CNR1, SAP18, PACS2, TPRA1, CLPP, LPCAT3, REPS2, FRS2, ENY2, HNRNPF, TPRKB, PSME4, CARHSP1, MRPL39, MED22, ZNF207, ASL, SF3B1, SEMA4D, SRSF7, PCED1A, NXN, NUCB1, SLC27A5, WNT5B, TSKU, HNRNPD, ZNF638, TCAF1, LYSMD1, GATAD2A, MAP3K6, PTDSS1, PLIN2, CYB5R3, UBE2D2, KLHL28, SRSF9, TULP4, SGIP1, FAM204A, AKAP10, SSBP2, UVRAG, RPL11, NGFR, TMEM44, SSR1, SIDT2, NUCB2, KIF5C, IBA57, EEF1A1, SMIM14, IPO9, INSIG2, DR1, CIB2, RPS15A, RNF216, RPL13A, DNMT3A, ENAH, LGALSL, CERS4, THUMPD3, GPD2, GMIP, LCMT2, GPATCH1, DUSP22, OIP5, NDUFC2, HPS1, CCDC92, PRDX6, EXOC4, DMAC1, GPKOW, PTPMT1, FUCA2, SLC35E3, BRCC3, TUBB2B, SRCIN1, RPL38, BPHL, NT5C3B, FABP5, RPA1, ROBO1, TRIP12, TMEM141, LMO3, GOLGB1, MRPL52, EIF3H, HEXA, TMEM86A, ZDHHC18, NUP93, PSMC2, COMMD1, SNCA, PRELID1, UBE2E3, FBRSL1, SUSD2, NCKAP5L, DCXR, YLPM1, SEMA6A, PLRG1, GDPD5, RPS27, ZNF263, MRPL22, NNAT, TSPAN3, RTKN, ZNF593, DYM, SYT5, TANGO2, POLR3K, CREBBP, PHLDA3, FRS3, ZNF561, TMEM160, CDC37L1, SMARCB1, PSMD9, UBE2I, FYN, POLD4, ALG1, DLL3, RASSF4, SPTBN2, ZNF445, TRIM24, PIGO, RAD1, EEF1A2, EIF4A3, TCTA, BCAS3, KCNAB1, SEC31B, MFSD11, H2AZ1, CASK, ATP7A, NUFIP2, IRX1, FAM50A, FAM241B, NAA10, CAMTA1, UBB, DCLRE1B, SCD5, ALKBH3, EXOC3, TP53RK, RGP1, HSP90AA1, SUOX, BAG1, GALNT16, MMAB, C1orf21, TIMM8B, COX6C, EIF2B2, PSMB5, SMIM10L2A, CEP95, PAK4, NDUFA9, WNT2B, ABCB7, DCAF11, RFX5, ZNF622, EXTL3, NAGLU, RUNX1T1, MRPL36, CNEP1R1, SENP6, JDP2, MRPL55, RSL24D1, ADNP, ZNF287, SSBP1, XRCC1, RBMX, PON2, IGF2BP1, MAPK10, PNP, ALYREF, BRAP, DYNLRB1, MRPS33, ERGIC2, ZNF226, EFCAB11, GPR173, DCTN1, GPR135, NUTF2, PPP2R3C, ANKRD29, SOX8, FLYWCH1, GRK5, DDX52, GSTO1, MPST, ASB6, TRAF4, KAT14, OSBPL5, HEMK1, MSANTD4, XRCC5, CYBC1, BNIP3, SLC30A9, ARF6, NVL, RPL34, SUGT1, WSCD1, PPIA, MPZ, PAK1IP1, MTMR6, SFXN1, EXOC6B, RPL30, TAF7, DOC2A, CDC42EP2, CMSS1, UBTF, ARHGEF18, RAE1, SUCLG1, SHANK2, MRM3, MGMT, PPP1R3F, MIER1, NR1H2, CNIH1, MRPS23, AKR1A1, FAM3A, LRRC61, STAR, PSEN1, LIG1, C2CD2L, SDHAF1, MAPKAPK3, ALKBH1, SLC25A29, ASCC3, PDHA1, NAGK, ESS2, RPS23, SNX19, DNAJA2, ABTB1, CIAPIN1, KDM4B, MEF2D, C6orf89, NCK2, FOXO3, C19orf47, SLC41A3, TMSB4X, MARVELD1, SLC37A3, RPS13, DDX5, COPS7B, PKIA, TMOD3, TMEM178B, SLC25A12, CFAP418, OSCP1, LYPLAL1, LAS1L, ADAM10, PSMB1, PPDPF, CPNE2, ARMC10, ELP6, CUL2, TMEM64, ABHD13, RPL14, RPL37, SPPL3, DARS1, RRAGB, CCDC71L, SLC43A2, SART1, LMO4, DSCAM, CCDC174, FRA10AC1, ZKSCAN4, PLXNB1, RMDN3, PPP1R3E, AP1M1, MEX3B, SINHCAF, TIAL1, TM7SF3, PSMA3, DBNL, LRFN1, MBD5, JAKMIP2, SNRNP200, GLYCTK, MED8, TRAPPC5, FOXK2, ZNF266, C2CD3, NECAP2, NCDN, TOMM40L, SPA17, ZBTB7A, TRAPPC2L, SNAP29, INTS12, GALNT9, ZPR1, ME2, KIF1C, SOS1, METTL22, MAPK8IP2, NIPBL, FBXO44, RUVBL2, PSMD1, ZNF14, TMEM74B, SDCCAG8, ELAVL4, PPP1R26, TOLLIP, SMURF2, CALCOCO1, ZNF25, ARRDC1, CD200, MAPK1, RPS6KA2, POLR2G, SELENOF, SLC16A2, BDP1, MMADHC, FLCN, DPH5, NUDT16, TCTN3, RAP1A, HERC2, LUC7L3, ECPAS, TM2D1, PHB1, CELF2, BLCAP, SRD5A3, KLHL13, GPALPP1, TUBB, ELOC, TM2D2, CHMP6, CMIP, HIGD2A, LDOC1, CMBL, AMER3, FAXC, BCAR3, PSMA5, COX7B, FAAH, DCHS1, CNPPD1, OGG1, SLC9A3, MARK1, C6orf132, NTNG2, STARD4, APBA2, PRKCSH, GAB2, FOXD1, PINX1, VWA1, MEAK7, JPH3, PARP1, C2orf69, SHC2, RNF8, BEX3, PEX19, EIF2S1, FDX2, PPP2R2A, ZBED5, EIF3M, ZFPL1, ORMDL1, ST8SIA3, CTC1, LOC730098, MRPL46, GFER, MAPK12, USP53, EXD2, SHPRH, TMEM198, ZZZ3, RNF122, GPAT4, FOCAD, CHD4, UBAC1, UQCRB, POLR2K, CISD2, SLC25A3, HNRNPDL, PID1, MRPL48, MAGED2, TKT, GTF3C2, LRP1, WDR26, SLCO4A1, B3GAT1, LYPD1, NARF, IFITM10, SULF1, RPS6KL1, SLC38A12, NRSN2, SNX24, PSMF1, NOL6, CHD1, ZBED4, RPL7, MSH3, VIRMA, H4C16, KRABD3, POLR2I, CCNY, MRPL3, METAP2, RAP2B, PELP1, HNRNPA0, MFF, OTUD7B, CAMLG, NDUFAB1, ACAA1, THOC5, FARSB, WTAP, MLYCD, TBCD, COA5, EXOSC4, UBE2N, EMC3, ABHD17A, KCNA6, CADM1, TNPO3, UQCC3, GTF3C6, GSPT1, SLC4A5, ATG14, ABCF3, ZSWIM7, PPP1R1A, ZFP62, DLG4, RRP9, OLA1, PRKCD, DCUN1D5, GCC1, EDA2R, ATRX, P2RX3, PHKB, ARLN, PLEKHA6, INO80C, TRMT61B, SYCE1L, WDR13, UBE2T, LRP8, RNASET2, CRAT, ZHX3, ELAPOR2, ABHD11, SPATA33, MTHFSD, TMEFF2, HINT1, SUMO2, ELOVL6, CELF3, AHCTF1, DVL3, TMED10, HECTD3, CENPB, HUWE1, MED9, PRR13, ACSF3, CAMKV, SLC1A4, CWF19L2, KXD1, CACNA1C, SF3B3, FKRP, A4GALT, MIX23, RUNDC1, MCTS1, DCAF13, HDIP1, VPS8, UBE2G1, BSDC1, RPL10A, NOP58, SUB1, KCMF1, POP4, PHC2, CDH11, ARPC5, UBR5, DDRGK1, PIN1, BAK1, CBFA2T3, YPEL5, MAP2K5, SLC4A3, SF3B5, AHCY, CACNG4, SATB1, GOLGA4, DGCR6L, MICOS13, DUSP28, ZFTRAF1, MAN2A2, BTD, MAPRE2, ADD2, VTA1, HINFP, TIAM2, RPL6, PLEKHO1, ACOT8, CYRIB, SVBP, SLC8A1, RAP1GDS1, MRPS11, CTNND2, HNRNPR, SREK1, TUSC3, GLB1, TMEM143, MRPL13, CDK5, ATP9B, PPCDC, RRP12, FRY, CYTH2, OST4, MTFR1L, AMZ2, MPRIP, GGT7, FAM229B, PDCD6IP, MXD4, ASPNAT, C11orf58, TNRC6A, IRX2, DEPP1, IWS1, BCKDK, BZW1, NUCKS1, DCTD, KCTD17, TANGO6, CYFIP2, SMYD2, DDX41, MED20, KCTD7, WDR1, TMEM234, SOX12, SLC39A3, INSYN1, GLT8D1, PPP1R14A, RPL22, TTC9, KCNC4, PSMA4, KNTC1, CEP250, HMGB2, DYRK1B, MAP3K4, TTLL1, N4BP2, SMG9, LSM6, CD63, PLXDC2, TOMM5, MCM3AP, TMEM138, SEZ6L2, SHPK, PRPF3, FHIP1B, DECR1, RABAC1, FARSA, ARL6IP5, PHF6, TXNRD1, LRIG2, ADGRL3, NAGA, TBC1D19, STRA6, NEGR1, MRPL2, ATXN10, AAK1, ZFYVE27, AP1G1, CAND1, PANK1, NCBP3, ELMO1, SLC35D4, KLHL18, POLL, PWP1, TMEM42, UBASH3B, OTUD5, KIAA0930, SNX12, STOML1, EFNB2, B3GALNT2, ATXN7L2, GPT2, PRXL2A, MYO19, CELF1, MVK, LHX4, USP28, EDIL3, JUN, APBB3, LGALS3BP, FRMD4A, NPM2, SC5D, C9orf72, ZC3H15, FAM20C, CDC42SE2, RHOQ, TRPV2, ZNF236, SYP, TMEM214, KIF3C, DDX56, MRPL17, VAPB, PGBD5, PSMG1, NOSIP, GTF3C1, ST6GALNAC6, RPL21, AP2M1, NETO2, GPR62, SACS, RAN, RPS15, AGTRAP, LRPPRC, SIPA1L1, GDAP1L1, HSBP1, ZC3H10, HNRNPLL, LACTB

Column: 41593_2025_2049_MOESM3_ESM.xlsx-S5-gene
Genes (174): MAPT, PIGL, TSBP1, ACSL5, LAMA3, IQCF1, NME9, LAMA2, CHMP2B, CTDP1, FUS, TIAM1, G2E3, FHDC1, SLC25A12, TAF8, KLF6, HADH, ALDH1A2, CLVS1, ZNF746, ATXN1, TBC1D1, MOB3B, TBXAS1, KCNMB2, PDLIM5, COMMD10, ANK3, SLC18A1, ANKS1B, CTNND2, RBM19, ARID1A, EGR1, EPB41, CCDC192, HOXD10, SQLE, KIFAP3, UNC13A, CENPV, CHODL, PTH2R, WAPL, ABCA7, NPEPPS, CREB1, C9orf72, INPP4B, SCN7A, HLA-DQB1, YPEL1, LRRC8C, ARHGEF2, SLC9A8, ABCC12, NFATC2, GRN, ADGRD1, VIL1, SLC9A9, ABCG1, METTL21A, STON1, PDGFRL, OPTN, ARAP2, B4GALT6, KIAA0513, CPNE4, PCSK5, CCSER1, CREB5, IFRD1, CAMK1G, CTSF, KDM4A, MAPK1, VCP, GSE1, CAMTA1, TARDBP, ZFYVE26, TRPM8, ATP2B2, TYW3, RBMS1, KIF5A, MOBP, PTPRN2, TNIP1, DACH1, SEC22B, OPCML, SOD1, AFF1, MRAS, ITPR2, CALML3, SCFD1, ERICH6B, ITGA9, PBDC1, MORN2, LDHC, PPP2R2D, PROCR, MACROD2, APTX, DISC1, TMEM132B, TFAP2A, PTPRF, NRXN3, CTDSP1, MASP1, ASIC2, C17orf67, GRID1, SUSD2, TBK1, ERBB4, WASHC5, KCNS3, NT5C1A, OSTC, KALRN, GFRA2, RGS6, CLCN3, SYNPO2, CCNF, KCNG2, ZFP64, SUSD1, C4orf36, ST3GAL3, NUDT4, NEDD4L, ST6GALNAC3, STK36, LIPC, CFAP410, SQSTM1, RFNG, CHCHD10, SLC39A11, ETNPPL, OLFM4, CNOT2, SPP2, ANXA3, SARM1, IDE, ADAMTSL1, TIA1, TMEM106B, DPP6, ATXN3, UBQLN2, PSD3, STON1-GTF2A1L, LEF1, REEP2, ATXN2, TSPAN9, ANKRD29, CALN1, RAB38, ERGIC1, NFASC, MYOM2, PLXNA1

Column: 41593_2025_2049_MOESM3_ESM.xlsx-S6-gene_name
Genes (14): HNRNPA1, STMN2, GOLGA7B, KLHL4, SERGEF, RAB40B, NADSYN1, PPP2R2D, CIRBP, RPS3, PSMB5, ARHGAP32, PIGL, SFPQ
